Source: Rummagene, which extracts columns of genes from supplementary tables. Genes are given as human symbols even where the study used another organism, and not in the table's order.

Genes (171): ACY1 SCN1B WDR62 ARHGEF9 KCNH5 GRIN2A TSEN54 FECH CHRNA2 ADSL KCNT1 GLDC ABAT SYN1 GNAO1 SETBP1 PPT1 LIAS SCN8A CLN6 MAGI2 AMT KCNA2 CASR CPT1B AARS1 PHGDH KCNQ2 ACADM HLCS KCTD7 KANSL1 SLC2A1 PAH CSTB SLC19A3 HADHA FOLR1 TBC1D24 GABRG2 ALPL ADGRV1 GRN GCSH CPT1A SLC6A1 HNRNPU GABRA1 SCN1A SLC25A29 SCN2A CLN8 KCNC1 CHRNA4 KCNMA1 KPNA7 SZT2 GRIN1 ASNS KCNJ10 OPHN1 CBS CLN3 CTSF DNM1 ALDH7A1 GRIN2B HFE TPP1 STX1B PRODH CASK CHRNA7 PLCB1 STXBP1 WWOX ALAD CPOX SRPX2 HCN1 CNTNAP2 UROD POLG TCF4 CLN5 ALG13 COL4A1 NHLRC1 SIK1 ASPM GABRB3 UBE2A SLC13A5 PRRT2 ALAS2 MTR PIGA ST3GAL3 SLC25A20 SLC25A22 SLC22A5 GAMT PNKP PCDH19 SMARCA2 CHD2 SYNGAP1 KCNJ11 ST3GAL5 UBE3A LGI1 IQSEC2 TNK2 MEF2C HMBS ARHGEF15 ARX CPT2 ATP6AP2 PPOX UROS MBD5 CACNB4 TBL1XR1 GABBR2 ZEB2 PNPO FOXG1 GATM PIGQ PC CDKL5 MTHFR MFSD8 BTD EPM2A MMADHC KCNQ3 SLC9A6 DYRK1A DOCK7 CACNA1A FARS2 BRAT1 CLCN4 CHRNB2 ACADL PRICKLE1 ACADS MECP2 NECAP1 EEF1A2 ALDH4A1 SLC46A1 HADH SCN3A ATP13A2 GOSR2 PRICKLE2 SCARB2 SLC6A8 CTSD HCN4 SCN9A KCNB1 PURA MTRR KCNA1 NRXN1 SPTAN1 DNAJC5
Column: Table_1.DOCX-0-Gene
Caption: Children's Hospital comprises 172 genes that are known to be related to DEE (Table **S1**)  Click here for additional data file

Genes (25): COL4A1 KANSL1 SCN2A STXBP1 SCN3A IQSEC2 KCNQ2 KCNT1 KCNB1 KCNA1 CACNA1A SCN1A CLCN4 SYNGAP1 CDKL5 ARX EEF1A2 WWOX GNAO1 SLC6A1 CHD2 SCN8A SLC9A6 ZEB2 MECP2
Column: fneur-09-00530.nxml--Pathogenic_gene_n

Paper: PMC6054992
